Paper: PMC11899981
Gene lists read by software from the paper's tables and supplementary files (Rummagene). Names were converted to human gene symbols, whatever the organism studied; row order is not kept.

Column: jem_20240379_tables6.xlsx-Sheet1-Unnamed_1
Genes (23): BST2, CCR2, CD163, CD19, CD226, CD24, CD274, CD4, CD80, CD86, CD8A, CX3CR1, FCGR1A, GATA6, ICAM2, ITGAE, LYVE1, MARCO, MRC1, PTPRC, SIGLEC1, TIMD4, XCR1
